Source: Rummagene, which extracts columns of genes from supplementary tables. Genes are given as human symbols even where the study used another organism, and not in the table's order.

Genes (2379): ELN, ANKRD28, NPM1, PPP1R14A, PEAK1, ELL2, APC, IPO5, IQSEC1, NUCLEOLIN, EEIG1, MGST3, UBB, EDIL3, LTBP2, CTNNB1, SARNP, MAN1A1, DDX42, CRYBG3, SELENBP1, EFEMP2, CDC42EP5, KIF2A, RPN1, THY1, MDFIC, KRAS, NAPA, LRP10, ATXN7L3B, NOP56, TMSB10, RBMS3, ISG15, NUAK1, ANGPTL2, SVEP1, RUNX1, SLIT3, MSRB3, SLC2A3, LRRC32, ID1, RDX, SUSD2, SPRY2, UFC1, RAD21, NSA2, PDGFRB, BHMT2, SPATA6, EGR1, MFAP5, CPXM1, RPS6, HEPH, PSMD2, RPL10, TMEM245, ENO1, WBP2, SNCA, CD99, MYDGF, SPARCL1, CKB, IFI27, PTTG1IP, LOX, PLEKHA4, ADD1, MYADM, MAP3K2, MICU1, CLIC1, AEBP1, NDUFA1, RPL22, EZH1, PSMC5, CACYBP, FGF7, SUGP2, GADD45A, UGP2, MFGE8, LDHB, TANC2, HNRNPH1, SIRT1, TXNIP, LPAR1, RPS5, DDX21, ATL1, CHMP2A, ADAM17, HSD11B1, ABCA10, NRXN2, CYBA, NNMT, FSCN1, PAM, PIM1, CD276, B2M, CREB5, PHLDA3, SPRED1, HLA-DQB1, HLA-E, SPTY2D1, ERRFI1, CYGB, TENM2, RPL36, ATRX, PKM, PTK7, AP2S1, SAV1, KHDRBS3, SGK1, VASN, AHCYL1, COL5A1, FN1, TLE4, CYB5R3, SERF2, MECP2, RECQL, C1orf122, MRPS18B, TUBA1A, TSSC4, TACC1, NFIC, MYL9, MATN3, SLCO1C1, CLDN11, ACTR1A, HLA-DMA, ADAMTSL3, DDX18, COL16A1, EIF4A1, IFRD1, BNC2, C11orf96, USP8, EIF4A3, YWHAB, BTG1, UCHL1, MMP28, YWHAZ, ARIH1, NME2, NET1, ZYX, ERN1, CACNA1D, FZD2, NDUFA8, PIGK, CAPZA2, PTCH1, HLA-DRB5, HMCN1, ZSWIM6, SNRNP27, TMBIM4, PDLIM5, TNRC6A, FNDC3A, PLD3, ZFAND6, ZCCHC24, ABHD5, NFATC1, UQCRQ, FKBP9, ZNF521, SERPINH1, SVIL, HEYL, UQCRH, DGKH, ARLN, SLC9A9, ZBTB4, CCND1, AMD1, GLT8D2, WNK1, LUM, ADI1, ZFAND2A, PLTP, LRRC15, CTNNA1, CHL1, COX4I1, CUL5, MAFF, ATP6V0C, PLP1, CALU, CPED1, RBBP6, BTAF1, PIM3, DAAM2, CNN3, LARS1, FDPS, ABCA6, JUN, USP53, PHLDA1, C1QTNF3, TSPYL2, CDC37, RCN3, WFDC1, USP9X, CNOT6L, MAP2K3, CYSTM1, LAMP2, USP47, GOLGA4, HSPA1A, ENTPD2, RPS12, ANO1, VEGFB, H1-0, MAPK6, TNFSF13B, ITGB1, TM4SF1, PDCD4, ABHD2, MPZL1, RHOU, PURA, CADPS, ACTA2, PDZRN3, C6orf62, SLC25A37, TUBA1B, CCN3, PXDC1, ALKBH7, EHD1, PAMR1, C5orf46, GADD45G, SMCO4, PMEPA1, RANBP1, ZDBF2, MXRA7, MKNK2, SH3KBP1, SKP1, PGM2L1, FAM13A, RND3, PDE1A, C12orf57, STAT3, ANXA2, CTSL, COPA, STOM, IL6, SOX6, YWHAE, SRSF11, RPLP0, TCP1, CCN4, HLA-DPA1, MARK3, NUB1, CPLANE1, ELOC, LIFR, ERBB3, TNS2, RPL35A, FGD4, RRAS, P4HTM, MAN1B1, RGS2, RPL31, NR2F2, RPL35, TCIM, ITGA5, PABPC1, LXN, EBF2, ATP5F1E, COL4A2, PTPN14, TIAM1, CHPF, CST1, TUBB2A, HAS1, OLFML2B, MBD4, RBM6, RABGAP1L, ITGB4, DCBLD2, RPLP2, COL11A1, SEL1L, BIRC3, GLS, GFRA1, APP, UBA1, ITGA11, ANK3, DNAJC15, RAMP2, S100A10, MT-CO3, RFLNB, NEDD9, TEAD1, CLIC4, HOPX, COX8A, SRSF5, PSAP, ZSWIM7, FGFR1, EIF4A2, ANKRD36C, CNP, MRPL47, CDC42BPA, TRAPPC4, ADAM12, EEF1B2, EFHD2, TMEM204, SLC16A3, EMC6, RPS10, BRWD1, AASS, BROX, CXCL14, BAG3, SOD2, KDM2A, IFNAR1, FXYD1, HSPA6, PYCR1, TARDBP, AGO2, MYL6, ACTN4, GAA, LAMA2, SYTL2, TRAPPC2L, GPX8, CILP2, ZBTB16, POSTN, SCCPDH, EEA1, HNRNPH3, SUB1, YPEL5, KCNE4, AAMDC, TANK, HEXIM1, CAND1, PLAU, FHL1, IGFL2, ANAPC11, LPIN1, CHN1, INMT, RPS14, LUZP1, PLAGL1, FAM3C, LBH, TGM2, DIPK2A, GALNT10, RPL11, CTSD, GOLGA2, CD24, ERF, MAN1C1, NFIB, ADRA2A, MTAP, DNAJB1, MOXD1, SNRPD2, SYTL4, MICAL2, NRXN1, CEP350, GNAI1, CAPS, ARC, SPP1, ARPC1B, NDUFA10, HHIP, PFN1, ADAM10, HYCC1, DERL3, HECTD4, PTPN1, RPL19, ITGB5, RPS16, HNRNPK, TPD52L2, CEBPB, COLEC11, SLC25A3, FTL, CRY1, NDUFA13, S100A6, RPL9, RSPO3, GAS6, DKK3, STMP1, SPOCK1, PLS3, ELF1, GHR, MAP3K8, MTSS1, PDXK, PBRM1, RSL1D1, WIPF1, ALDH18A1, PTGDS, ARL5B, PHB1, RPS18, CKAP4, BACC1, TUG1, NDUFS3, POP5, UBXN6, BRK1, BCL2, FNBP1L, TIPARP, SGMS2, TIMP2, CBLB, TUBB, RERG, BTG2, NXN, CD81, SERPINE2, SERPINF1, EFEMP1, ARL6IP1, HSPH1, PNP, ASPH, TFPI, MTHFD2, ABCC9, BDP1, SPARC, ZFP36L2, TUBB4B, SORCS1, SSR3, AKIRIN2, SLC39A13, ALDH1A1, RHOC, LARP6, P4HA1, SUN2, ASPA, EHBP1, PRDX6, LAYN, HAPSTR1, CALM3, STAT1, BMP1, BCAT1, ZNF638, ADGRD1, NFKBIA, HSPB1, TOP1, TCF21, CCN2, MRPL41, CFB, GCC2, PALM2AKAP2, CD59, TRIB1, CHMP1B, U2SURP, SRSF7, MT-CYB, GRN, TMED4, TM2D3, SLC46A3, CCSER2, SPRED2, KIF13B, NSL1, SOX2, ADK, LAMC1, BAIAP2, IDI1, NBDY, UBXN1, MIF, RPS15, GDI1, COPB2, SYNJ2, NTM, SLC3A2, MLF1, RFTN1, FLRT2, ART4, ISM1, CADM1, TNFAIP3, RPS3, GAB1, CHIC2, PRRC2C, MRPS6, C1orf21, AZI2, DCLK1, EGFR, EDNRA, AOX1, TMEM14A, NUP58, CHD4, WNT2, IAH1, ATP5MC2, GOLGA3, GABARAPL2, MMP19, VTI1B, TGFBI, PLIN3, SSBP1, KIF22, PSMA3, PPP1R7, RPL27, GPX3, BHLHE40, ZBTB21, SPATS2L, PSMC6, SERINC5, SEMA3B, SLC26A2, SLAIN2, PODN, PCDH7, NIBAN2, LMTK1, TBX3, MAT2A, TMED9, ITM2B, RPL13A, PTGER4, SOX4, RBPMS, FBL, NFIL3, EFNB2, NDUFB11, NEU1, IP6K2, CD9, TMEM119, CILP, VDAC3, MT-CO1, KANK4, OGFRL1, SFT2D1, HSPB6, BOLA3, DCN, RPL13, ENAH, GATM, MRC2, SCARA5, HAND2, PLPP1, SELENOK, PLA2G2A, PLAAT4, HSPE1, SEPTIN8, TTLL3, ARHGEF26, RRBP1, SEC31A, JAG1, JMJD1C, ARID1B, FOXP1, SNRPF, FOS, MAP1A, JADE1, APLP2, DPYSL2, RNF145, RAPGEF5, NEXN, ATP5PO, AKAP19, LIMS2, ADD3, XBP1, ANTXR1, GOLGB1, PSMC4, RPS23, PSMA5, PRICKLE2, CFAP20, NR4A2, CCN5, PALLD, FBXO21, VCAM1, NUBP2, HMGB1, CHD1, QSOX1, KIAA0040, UBR5, COL4A4, MT-ATP8, MMP2, NAF1, HMGN2, PDGFC, MGP, TRA2A, EIF1AX, PHIP, MSX1, CFL1, SDC4, CEP63, MCTP1, HINT1, PABPC4, ITM2C, ITPRIPL2, LSP1, CREG1, BNIP3L, NTRK2, OSTC, MMP23B, ECRG4, BTBD7, HERPUD1, MRPS11, RAB11B, ARF4, UXS1, SEC61G, PODNL1, PRG4, RSRC2, COPG1, SLITRK5, KIF26B, PRDM1, NUDC, MRPL52, CYBRD1, USF2, FBXO42, AHNAK2, NAB1, P3H1, GREM1, YBX1, NOTCH3, SMIM5, F2RL2, SDC3, DEK, CEP170, RPL12, RBM43, GPC1, EIF4B, ARGLU1, KPNA2, PPP1R2, HAS2, TSPO, ZNF469, MYO1C, CALCRL, RYBP, SH3PXD2A, GTF2H5, NUDT5, SOCS1, UACA, OGN, RPS27A, HSPD1, TMBIM6, PPP2R3C, MYH9, MARCKS, TOB1, TXNDC12, ARPC3, S100A16, SUGCT, IQGAP1, CCNI, TMEM35B, UBL5, CCL2, CD55, MYLIP, EIF2S3, PTEN, RPL14, CDKL5, SHISA2, PBX1, DIXDC1, NFAT5, HNRNPC, CDK13, ID4, MT-ND1, CDH19, H3-3A, MMP14, NPDC1, COPS9, ASAH1, TSHZ2, ACTR3, ADGRA2, COA4, ZNF706, CPNE3, PAPPA, GPR155, CDKN1A, AGTRAP, STMN1, RBM42, PTBP2, HIGD2A, ATOX1, KLF6, CEBPD, ZEB1, IRF1, GALNT1, GLUL, AFDN, SRSF3, DNPH1, POLR1D, SCD, GBP2, LRRFIP2, SLC6A6, DPEP1, PIN1, RPLP1, UBA52, CDO1, NGFR, GRB2, COL14A1, CAPG, PRNP, SLIT2, GTF3C1, DHRS3, TMEM259, PPP1R14B, EMILIN1, ETV3, C18orf32, HLA-A, SEPTIN7, DCBLD1, TUBA1C, HDGF, ADAMTS4, WWTR1, CDK2AP1, ANGPTL4, ST6GAL2, ACADVL, ZRANB2, APOD, NR2F1, RPL18A, REL, CTDSPL, NPC2, NOC3L, CDC37L1, FOSB, RBFOX2, CDV3, MAP3K4, CTTN, MAP4, PINK1, SERINC2, RPL32, FBXO32, MTLN, RPAIN, ATL3, DAP, CYP26A1, LUC7L3, HOXA5, TSPAN31, CXCL3, CYP1B1, HLA-DPB1, NHERF2, ZNHIT1, MSN, PDLIM4, GADD45B, RPL15, TERF2IP, TRAPPC1, FNBP4, RAI14, IER3, COPZ2, MSC, PDLIM7, RCN1, KRR1, RASSF8, EIF3G, CAVIN3, KLF4, SDCBP, DNMT1, FNDC1, FLNB, MX1, UHRF2, BASP1, MRPL13, TRIM59, SEC24D, SULF2, ARL4C, ATP6V1F, CCNL1, PREPL, WBP1, TCEAL7, JAM3, GTF2B, SURF4, SOD1, DDX17, OTUB1, ESYT2, PPA1, ABHD14A, EIF3F, ATP5MJ, VCAN, PDCD6IP, CGGBP1, HLA-DRB1, PCM1, PABPN1, TTC14, BEX3, GRAMD2B, AP2M1, JUND, MXRA8, RPL23, RAB31, CHRDL1, ADH1B, RAMP1, TAF7, EIF3H, PPP2R2A, PAIP2, LMO7, CPE, ZFP36, SLC38A2, GOLGA8B, RPSA, RASGEF1B, TMEM176A, F10, VIT, FAM114A1, TLN2, PPP1R15A, TBC1D9B, MEX3C, MAGED1, MORC3, LOXL2, VCL, ITPRID2, MIMS2, LSM3, MT1A, CCDC80, MRPS21, EPB41L2, MAP4K5, MYOF, SMAD9, GJA1, GXYLT2, EPC1, TNFRSF12A, IDH3B, ADAM9, SAMD11, STOML2, ENG, RBPJ, JAM2, GOLPH3, DUSP5, CAVIN1, FTH1, COPZ1, RNASE4, STAG2, TXNDC5, DDX3Y, C7, SUMO3, KCTD12, BPGM, COX5A, BDH2, IL6ST, LGI4, TSC22D2, ZNF428, RBM25, KDELR2, TRIM56, WLS, YTHDF2, PPP2R2B, RPS20, NDUFB4, PDGFA, ITGBL1, CREB3L2, NFKBIZ, ZFP36L1, ATP5PB, SYT11, SON, RBM5, RASSF4, TMEM59L, RPL37A, NID1, EGR2, COXFA4, CFD, SYNC, ZBED1, FXYD6, FIGN, IGFBP7, EAPP, CALM1, SNRPD1, POLR2A, SLFN5, DPYSL3, PIK3CA, SYAP1, CYC1, P3H3, ACTN1, MAP1LC3A, SLC16A1, CARMIL1, NFIA, PLBD1, RACK1, DAAM1, MRPS18C, MRPS34, LGALS3, WIPI2, CCN1, CALD1, PID1, PPP2R1A, ATP5ME, MARCKSL1, MIDEAS, PRRX1, CDC50A, GYPC, LMAN1, ITPRIP, RHOB, PSME1, CIB1, TMT1A, EIF4H, STAT2, TNS3, ZNF91, PYURF, GNG10, HSPG2, RBM26, NUDT4, HBP1, DNAJB4, PLXNC1, GFPT1, RBM8A, COL21A1, PKDCC, NEURL1B, RPS8, BHLHE41, CHD3, FKBP5, KDM6B, CITED2, NBL1, SLC20A1, SPART, TAGLN2, HNRNPA2B1, FAU, SEC23A, PCOLCE, PDGFRL, TBCB, S100A4, SASH1, SLC12A8, RPL34, COL10A1, DNAJC21, TNXB, TPT1, BGN, RPS29, TSR2, ASPN, PMAIP1, PON2, DYNC1H1, MYO6, UBC, CDC42EP1, JMY, UBE2J2, PTPN11, HTATIP2, RARRES1, CARHSP1, NR4A3, RPL36A, MT1M, PTGIS, COX6C, CMTM4, SPON1, UGCG, MMP11, ITIH3, GAS1, BTC, RPL24, HIF3A, COL6A3, VIM, SYNPO, SCG5, SRGAP1, BRD2, RLF, SQSTM1, ELOB, INHBA, FXYD5, DBI, FGF1, MRPL40, PWWP2A, ANP32B, MICOS10, PPM1B, ISCU, NENF, HOMER1, ARPC4, COTL1, GPRC5A, EID1, ARL3, VMP1, CST3, RPL41, ERLEC1, FXR1, MITF, RNF19A, METTL26, AAK1, SAMD4A, TMEM147, ETS1, PDGFRA, IGF1, POLR2F, RPS2, THSD4, EVI5, BAX, UQCR11, HLA-DQA1, HSPA9, STIM2, ANGPTL1, INPP1, ATF3, VKORC1, LRRFIP1, ZNF503, PFKFB3, SMIM3, CTSZ, RBM17, WTAP, GSTM5, P4HB, WDR1, CTSS, SLC44A1, DAD1, PBDC1, CLMP, PDLIM3, FOXO3, MXD4, GOSR1, KRT8, ING1, MAFG, STRA6, ZNF207, NREP, BAG1, KPNA4, TNFAIP2, RPL28, LPP, CMTM3, UAP1, SEC61A1, ILK, MGST1, THBS2, LGALS1, GEM, PREX2, SF3B1, S100A13, MATN2, TMEM176B, RGS16, DSTN, CSTB, ZNF703, BAZ2B, DLC1, LIF, PCDH9, SYNE1, FHL2, PDK4, FBLN1, GALK1, VAMP2, KDELR3, COL15A1, GLA, MRPL20, GSTM3, BLVRB, DIP2A, RPL26, LEPR, ASH1L, MANF, PRRC1, ARL4A, RPS3A, RIF1, PDIA4, ARHGAP10, TSC22D1, PAPSS1, GALNT5, CHD9, L1CAM, GOLGA7, SRSF2, ZFC3H1, PAXX, EEF1A1, JUNB, FBN1, CD302, GOLGA8A, FBLN2, CSRNP1, PDAP1, SDC1, C16orf89, SELENOP, PLEKHO1, ENC1, PLEC, NR4A1, ZFAND5, MZT2B, CDC27, CLN5, NOSIP, SLC39A7, FAM50A, CTSC, ADAMTS12, DCTN3, ALDH1A3, UBE2S, IGFBP5, OSR2, AKIRIN1, ANXA11, HIPK3, POLR2I, PEX2, CUEDC2, PLEKHH2, CXCL12, ASXL1, ATP2B1, NOVA1, PPIC, COPB1, GPX4, CADM3, DDX5, CD151, ARAP1, SOD3, PLSCR4, AMOTL1, ATP1A1, TENM3, EIF5, SIRT2, ID3, ID2, GNAI2, BSG, FOSL1, WDR13, GATA6, HAT1, PLPP3, NDRG2, C1S, GAPDH, FAM177A1, LEF1, RPL29, SPCS3, SYF2, DYNC1I2, PHLDA2, ADO, ACTR2, FGL2, SLC2A1, VWA1, KLHL15, VGLL4, PGK1, DYNLL1, SMCHD1, ARPC5, RBP1, CCPG1, RPL36AL, FOXD3, RARRES2, MRPL28, PET100, FBLN5, TWIST1, HADHB, TOMM6, H2AZ2, CD74, ALDH2, TPM2, TNS1, LENG8, SSC5D, DNAJB6, COMMD6, EMILIN3, PTS, ST3GAL1, WSB1, PTGFRN, RBBP4, FSTL1, NACA, SPON2, PLPP4, SERPINA3, YTHDC1, SLC22A17, MT-ND3, NDUFB7, PAWR, POLR2G, COPS5, DDT, S1PR3, PPP2CB, KCNMB4, LRRC17, RASGRF2, GLIPR1, DSG2, ANXA1, ATP6AP1, SERPING1, CHPT1, DYNLRB1, TPM4, CRISPLD2, SLC25A44, CHST15, ITGAV, DCXR, IL34, CKS2, SAMHD1, CCDC71L, ECM1, RBM33, UNC5B, ZNF704, NFATC2, PSMD4, DEPP1, TMED5, GATAD1, PGF, DYRK3, BAZ1A, SMIM29, KLF2, DST, FST, IFI6, ZNF106, LMO4, PLK2, PLK3, SWI5, IGFBP3, CST2, SORBS1, LAMA4, PTMA, H4C3, IGFBP4, RPL18, FCGRT, MT1X, MT-ND4L, CTSB, RERE, RPL8, EMC10, YIPF4, MRPL4, COQ10B, TMEM208, CIAO2B, NDUFB9, HSD17B6, CLU, EPHX1, ARL2, RAB7A, FNDC3B, SLCO3A1, GABBR1, NDRG1, YAP1, ATXN7, BST2, CCDC47, MFAP2, ETV1, SPRY1, ARF1, DBN1, NDUFB6, ADGRG1, RSAD2, SLC5A3, AP1S2, GPC3, ZNF331, RIN2, APCDD1, HDLBP, UQCRFS1, PFDN5, ZMYM2, RPL37, RPL21, DNM1L, UGDH, ZBTB38, IL32, COL8A1, CAPN6, WNT5A, FAP, CYP7B1, GLOD4, LPCAT2, TAPBP, RAB21, CTHRC1, CADM4, MT-ATP6, H1-2, SRSF8, FABP5, FOXD1, NDUFA3, RPL23A, MED29, SRF, LAMB1, ENTPD1, CANX, ABL2, AHR, VOPP1, TGFBR3, CRIM1, TBCA, STUB1, RORA, SPSB1, PARD3B, LAMTOR3, ECHDC1, C1R, CNN2, EIF1, SPTBN1, PLAC9, ITGA1, TCAF1, UQCR10, NRBP1, ANGPTL7, FRMD6, PLAAT3, GPC6, BIN1, PLOD1, DEPTOR, CPXM2, CLTB, RHOBTB3, PROS1, NPIPB5, RHOJ, ANXA5, INTS6, SGIP1, GOLIM4, ADIPOR2, PPDPF, DDX39B, ANK2, MYH10, PTN, LOXL1, SCPEP1, RPGR, PPFIBP1, SMG1, STEAP1, ALCAM, CDH11, CAB39L, BLOC1S2, CPNE7, UFM1, PHF20L1, COL4A1, F2R, CFH, F3, SERTAD1, ATP5MG, SFPQ, RPL27A, TES, CLTC, PTMS, MAP4K4, SCT, SOCS3, FIBIN, MYO9B, WASL, RUNX2, SERPINE1, BBLN, FMNL2, LSM7, SAT1, UNC50, MARVELD1, NT5DC2, NKTR, CDC42EP3, ICAM1, HYAL2, DMD, ADIRF, POLR2L, NEGR1, RPS9, RPS19, NOX4, BZW1, RHOQ, MYLK, ADAMTS2, ANKLE2, RAB2A, MED13L, PRPF6, XRN1, RPL7, ITGA6, ATP5MF, FZD1, NAP1L4, C3, FDX1, TXNRD1, MBNL2, ACTB, ADAMTS5, ADAMTSL2, KLHL21, DNM1, TPST1, TMEM167A, ENTPD4, USP12, MYC, USP54, RABGEF1, ZCRB1, SHC4, KRT18, HMGB2, NUFIP2, TFRC, STXBP5, RNF24, YIF1A, POLR2J, FKBP10, OGT, XPO1, FKBP7, MYO1E, DYNLT1, CAP1, PDCD5, PRKCA, SBSPON, PRKDC, HTRA1, NCOA7, RAB13, RALA, PTX3, SCP2, RASSF2, BRD10, EZR, TLN1, LRP1, SRP14, ALDH1L2, HES1, FILIP1, TPST2, DUSP1, MDH2, FUS, CLMN, STX16, TMEM256, RPL7A, AKAP12, RAB18, TKT, TTYH1, TIMP3, ZC3H12A, SLC12A4, CYCS, GPM6B, ST13, ALDH1B1, KLF9, COL1A1, MT-ND6, AKR1B1, TULP4, MEST, ARHGDIA, STARD13, H2AZ1, SLC12A2, EIF2S2, RPL39, ENDOD1, DDX6, UBE2I, EPRS1, SMIM19, IFI35, ADAM22, INSIG1, RPS27, NDUFS6, ZNF117, EGFL8, ESD, VCP, FEZ1, FMO2, NINJ1, TTC3, FAM133B, SFRP4, TSPAN5, CREM, DIO2, ATP1B1, CRLF1, ACSL1, ITCH, FAM241A, MED15, HNRNPA1, HNRNPF, JMJD6, SULF1, HSPB8, TCF12, HSPA8, MTUS1, IL33, GLI3, HIC1, CORO1C, ANXA4, PEBP1, FLNA, HSP90AB1, RPS7, NKD2, RCAN1, CD44, IER5, CDC42, TAGLN, SRRM1, EPN2, PTPN13, DCTN1, SCUBE3, C1orf52, RTF2, NFE2L2, CCDC102B, COMP, TXLNG, HSPA12A, CLSTN3, C1QTNF6, MAF, DOCK9, NID2, EEF1G, PARVA, ABCA8, RPL30, NUCKS1, SMARCB1, ZNF644, MORF4L1, SOCS2, H2AX, UQCRC1, HLA-B, RBM39, RPL38, PSMD9, COL5A2, THBD, ITIH5, COMT, KIF1B, ATXN3, CDKN2AIP, ST3GAL4, TMX4, COL8A2, BOC, PDLIM1, ETS2, NDUFS2, VEGFA, SMOC2, EXOC1, GALNT15, CCDC144A, RABAC1, H3-3B, IER5L, KCNMA1, LMO3, AKT1, DDX3X, TAMALIN, FRG1, NOP53, COL1A2, ACP1, RPS13, BLOC1S1, ATF7IP, RPS27L, NDUFAF8, CAV1, PNISR, FYN, SCN7A, ABLIM1, RABEP1, UBE2E3, HSP90AA1, RNF114, TRIO, ATF6B, HSD17B12, CLK1, MAPKAPK2, ANAPC16, TCEAL4, CLEC11A, PLXNB2, ARHGAP21, GGT5, SCN9A, TSC22D3, ADAR, AKAP9, NOP58, RANBP2, MYL12A, KIFAP3, EIF4E, GTF2I, WIPI1, TXNDC17, SFSWAP, CTNND1, MYL12B, CLEC2B, EIF4G1, TMEM158, S100A11, CDC42EP2, NFASC, SFRP1, ANKRD37, ZFYVE21, NDUFA2, DYNLL2, GNPTAB, RPS11, RBMX, ARHGAP5, PNPLA8, TNFSF10, SH3BP4, RAB14, MKLN1, HSPA1B, RAP2B, HLA-C, ZNF532, TFPI2, ECHDC2, ARPC2, NFKB1, IFI27L2, CWF19L2, RNF115, METRNL, SLC29A1, MXRA5, HLA-F, COX5B, SETBP1, COL3A1, CRIP1, RPL17, MCRIP1, RPS15A, TJP1, PTPN9, SULT1A1, MT-CO2, ADAMTS6, DAG1, NCOR2, WEE1, OST4, RNF144A, SEPTIN11, MRPL51, NICOL1, CCDC82, PLOD2, UBE2D3, COLEC12, MRPL34, SUPT16H, ATP6V0B, KLF10, TMED3, KLF5, TENT5A, OMD, COL18A1, TMSB4X, ANKH, EPSTI1, EPS8, UQCC5, IL1R1, MT2A, MCL1, GAMT, STK4, MEDAG, CCDC14, RNF146, SYNE2, CAMK2N1, SEPTIN4, PCYOX1, HNRNPA0, CHST7, GLIS2, SOX10, PSMD1, SLTM, PLAT, PSMA7, SRPX2, ATRAID, CREB3L1, MT-ND4, ATP1B3, SYNDIG1, RPS28, CTSH, TCF4, MAP1LC3B, DNAJA1, GJB2, ADCY3, CTSF, FAT1, PXDN, H1-10, LTBP1, MIA, MICOS13, SCAF11, COX6B1, MT-ND5, EPHA3, DUSP6, SPTLC2, IQGAP2, GOPC, SMARCC2, RPL5, TRABD2B, TAX1BP3, CSDE1, PI16, LAMP1, JPT1, TIMP1, MEOX2, PER3, BCAS2, STEAP2, SLC25A33, PHF20, PSMD12, DDIT4, NXF1, GABARAPL1, DICER1, SELENOW, PHYHIP, PRSS23, HLA-DRA, TMEM98, EIF3E, SCRG1, HNRNPAB, ATP5PF, ARID5B, TPM1, P3H4, LITAF, NCAM1, MAP3K20, ATF4, COL6A1, ICE1, TMOD2, SCUBE2, F13A1, PCF11, ABI3BP, CNTN1, ACKR3, IDH2, FOXS1, LONRF1, AFAP1, PNRC2, NAMPT, HNRNPU, NRP2, DYNC1LI2, FSTL3, ARHGAP1, CRIP2, SESN3, C1orf198, CLCN3, SGCE, PER2, GTPBP4, SNAI1, HBEGF, PTPRZ1, TOB2, AHCTF1, PPP4C, DIP2C, NDUFS4, CALR, SPTLC1, PDCD10, SMDT1, HPS4, ANTXR2, CTSK, PERP, NDUFA6, COLGALT1, THBS1, GFRA3, SKIL, NASP, DUSP10, ZEB2, RPS4Y1, SECISBP2L, CPQ, TMEM120A, RASL11A, LTBP3, OLFML3, PIK3R1, IL7R, CYB5D1, MT-ND2, TUBB2B, PIAS1, YBX3, NABP1, BDKRB1, ANAPC5, FAM53C, RAB8B, ISLR, ODC1, RPL6, MACF1, CRYAB, CELF2, BMI1, SRRM2, BMERB1, CSRP1, SEPTIN2, GOLM1, RUFY3, CLDN1, RPS21, GNG5, APBB2, DDIT3, KIAA1217, PKN2, APOE, MRPL14, DDR2, XYLT1, RHOA, KAT6B, HGF, ZFTRAF1, MBTPS1, MFAP4, CXCL8, IFNGR1, PTP4A2, PPIB, RIPK2, CNN1, HMGA1, AMOTL2, AFF4, ETF1, UBE2G2, HES4, MDK, TTYH3, FRZB, LDLR, EIF1B, CBX4, PLXDC1, COL6A2, PMP22, PPP1R10, BMP7, VGLL3, MPLKIP, MCAM, CHTOP, RPL10A, EMP3, REST, ATP13A3, SEMA4A, BCAP31, ACVRL1, GAS7, TP53BP2, CTNNAL1, SFRP2, PXK, PHACTR2, EMP1, MAGED2, SERPINB6, ARFGAP2, POGZ, SH3BGRL3, FUNDC2, PAPOLA, LSAMP, PLEKHA2, AGPAT1, MIDN, HSP90B1, NISCH, CERCAM, FAM43A, GRHPR, NRN1, TOR1AIP2, UTRN, MYOT, IGFBP6, FOSL2, NPHP3, COL5A3, PPP2R5C, PLIN2, CD34, NOTCH2, GASK1B, LTAP1, ANXA6, MT1E, GSN, UBE2R2, THBS4, PRELP, PHLDB1, ITGB1BP1, TALDO1, QKI, BCL6, GNB1, MINDY2, SPSB3, PSMD3, RPS4X, PPP1R15B, CRK, ATXN1, PRKACA, WAPL, SRPX, RESF1, TGFB1I1, CREBRF, SEMA3C, HIVEP3, SH3D19, LAMB2, CAPZB, IGFBP2, ITM2A, OAF, EBF1, RRAD, HS6ST1, NRP1, HCFC1R1, CDKN2B, PAGR1, FGF2, TNFAIP6, GPBAR1, MAL, RPS25, NRXN3, MAP1B, GPNMB, PURB, COX7B, IER2, EIF3J, PRDX4, GIGYF1, OGA, ITGB8, RSBN1L, ADAMTS1, A2M, SLC16A2, GNB2, SKAP2, OSMR, SSR4, COX7A1, INTU, GNG2, PDLIM2, ACTG1, YPEL2, KTN1, LHFPL6, DDHD1, BTG3, SPEN, GUK1, TMEM123, EHD2, ABCA9, PGRMC1, OAZ1, NDUFA12, TIA1, LMNA, TRA2B, PGAM1, CD248, SYPL1, MRPS31, PNRC1, IRAK3, SYNGR1, POLD4, STXBP6, PDIA3, COX7A2, DENND4A, GFPT2, POLR1F, GSPT1, CCNL2, NAP1L1, CFLAR, ADM, LAMP5, SDC2, CKLF, NDUFC2, LEPROTL1, GPSM2, PLAUR, RNPS1, TTLL7, TMEM130, S100B, SOX9, NOLC1, RAB5IF, ARCN1, RPL3, MAFB, GAP43, RGCC, ADRM1, NAV2, CXCL2, DDAH2, PTGS2, RPS24, POLR2J3, METRN, SLC19A2, SPTSSA, LTBP4, HTRA3, POLR2K, GULP1, DPT, EGR3, ZC3HAV1, ENPP1, EDNRB, YME1L1, CXXC5, CHORDC1, COL12A1, NFIX, SRPK2, MAMDC2, PLEKHA1, NES, ZBTB20, DNAJA4, UPF2, JCAD, WAC, RNASET2, N4BP2L2, CTSA, CALM2, PMVK, EIF5B, MDM4, ATP6V0E1, ATN1, CALCOCO2, IVNS1ABP, PCSK1N, KCNK2, RNF217
Column: gutjnl-75-7-s023.xlsx-CAF_subclusters-gene

Paper: PMC13311983 (part 1 of 3)
